Paper: PMC13693639
Source: Rummagene, which extracts columns of genes from supplementary tables. Genes are given as human symbols even where the study used another organism, and not in the table's order.

Column: ODI-32-2465-s002.docx-2-Protein_Symbol
Genes (48): A1BG, A2M, AFF4, AFM, AHSG, APOA1, APOA2, APOA4, APOB, APOC1, APOC3, APOE, BPTF, C1QB, C1S, C3, C4B, C5, C9, CEP350, CFI, CLU, CTNNA2, FGA, FGB, FGG, FMNL2, HBB, HP, HPX, ITIH4, LUM, MACF1, MUC19, MYO15B, OBSCN, ORM1, PLIN4, PON1, SERPINA1, SERPINA3, SERPINC1, SERPIND1, SERPINF1, SERPINF2, SERPING1, SPG11, VTN
